Source: Rummagene, which extracts columns of genes from supplementary tables. Genes are given as human symbols even where the study used another organism, and not in the table's order.

Genes (799): AAK1 ABCB1 ABCC2 ABCC4 ABCG2 ABHD6 ABL2 ACAA2 ACADS ACOX2 ACP1 ACP3 ACSS1 ACTC1 ACTG2 ACTN2 ACVR1C ACVR2B ACY3 ADA ADAM19 ADAMTS14 ADAMTS2 ADAMTSL1 ADCY5 ADCYAP1 ADH1B ADH6 ADM AFF3 AGPAT2 AGR3 AGXT AK7 AKAP12 AKR1C4 AKT1 ALDH1A1 ALDH7A1 ALDH9A1 ALOX5 AMHR2 AMY2A ANGPT1 ANGPTL7 ANK3 ANKRD44 ANP32A APBB1 AQP3 AQP4 ARHGAP8 ARHGEF4 ARSJ ASB17 ASPNAT ATOH8 ATP1A2 ATP5F1B ATP6V0A2 ATP6V1B1 ATP6V1G3 AUP1 AVEN AXIN2 AXL B2M BAALC BARHL2 BAZ2A BCL11A BCL2 BCL2L14 BCL6B BHMT BIN1 BIRC3 BMI1 BOLA3 BRAF BST1 BUB1 C11orf52 C1QTNF6 C1QTNF7 C3 C4A C8A C8G C8orf34 CA13 CA3 CACNA1D CACNA1S CACNA2D3 CACNB4 CACNG3 CALCA CALML3 CALML5 CALR3 CARD14 CARD9 CASP6 CBLN4 CBX6 CCDC81 CCDC85B CCL16 CCL25 CCL5 CCM2 CCND1 CD14 CD22 CD248 CD274 CD2BP2 CD38 CD40 CD69 CD80 CD8A CD9 CDA CDC42EP3 CDC42EP5 CDKN1C CEACAM1 CEP250 CFC1 CGA CHAT CHI3L1 CHN2 CHRNB3 CHRNB4 CHST11 CHST9 CIC CLASP2 CLDN10 CLDN12 CLEC14A CNGA1 CNN1 CNTN2 CNTNAP4 COL14A1 COL15A1 COL1A2 COL25A1 COL27A1 COL3A1 COL4A3 COL5A3 COL6A1 COL6A2 COPS2 CORO2A CORO6 COXFA4L2 COXFA4L3 CPT1C CREB3L1 CRIPTO CRLF1 CRYAB CSF1R CTDSPL2 CTRC CTSD CTTNBP2 CXCL1 CXCL13 CXCL3 CXCL8 CXCR4 CYP11B1 CYP17A1 CYP1A2 CYP27B1 CYP2B6 CYP2C19 CYP2C8 CYP2C9 CYP3A4 CYP3A5 CYP3A7 DAAM2 DACT1 DBX1 DBX2 DCC DCD DCHS2 DCLK2 DDIT3 DDR2 DEFB1 DGAT2 DGKG DGUOK DHCR24 DIO3 DLC1 DLL3 DNA2 DNAH11 DNASE2B DNM3 DNMT1 DOK5 DOK6 DOP1B DPF3 DPP4 DPPA2 DPPA4 DRD1 DSG3 DSG4 DTNA DTX1 DUSP11 DUSP8 EBF2 ECHDC2 EDN3 EDNRA EFS EGF EGFR EGLN2 EGR2 EGR3 EIF2AK3 ELF5 ENTPD1 ENTPD8 EOMES EPHA3 ERBB3 ERRFI1 F10 F2RL1 FABP4 FABP6 FAM50B FAP FETUB FGD6 FGF1 FGF10 FGF23 FGF3 FGF4 FILIP1 FKBP5 FLNC FLT3 FLT4 FMNL3 FMO1 FOLR1 FOS FOSB FOXC2 FOXD2 FOXD4 FOXO3 FRMD6 FSD2 FSTL1 FURIN FXYD1 FZD7 G0S2 GABBR2 GAD1 GALM GALNT12 GALNT8 GAST GATA3 GC GCA GCG GCM1 GCNT3 GDF2 GDF3 GDF7 GHRL GHSR GJB2 GLB1 GLRB GLTP GNAT1 GNAT3 GNRH1 GPD2 GPR3 GRB14 GREM1 GRIK2 GRIN2D GRIN3A GRK7 GRM4 GRM7 GSTM1 GTF2A2 GUCY2C H2AC1 HADHB HAS2 HBB HBE1 HCRT HDAC9 HECW2 HEPACAM HIF1A HIF3A HIP1 HJV HKDC1 HLA-B HLA-DRA HNF1A HNF4A HOXA1 HOXA7 HOXA9 HOXB2 HOXB4 HOXC9 HOXD1 HR HRAS HSD11B1 HSD17B12 HSD17B2 HSD17B4 HSD3B1 HSPA6 HTATIP2 HTR1A HTR3D IER5 IFNA1 IFNA7 IFNW1 IL16 IL2 IL23R IL2RA IL7R INSR INTS2 IRX1 ISL2 ITGA3 ITGA8 ITGA9 ITGB5 ITGB6 ITGB7 ITGB8 ITIH4 ITK JAKMIP2 KCND3 KCNIP3 KCNN2 KCNN4 KCNQ2 KCNQ5 KDR KIT KLC3 KLF13 KLF15 KLF6 KLK13 KLK3 KRAS KRT10 KRT13 KRT26 KRT34 KRT35 KRT71 KRTAP5-3 KRTAP8-1 LAMA1 LAMB3 LAMC2 LBP LCT LDB3 LEFTY2 LGI4 LHB LHX8 LILRA3 LILRB5 LIPT1 LMOD3 LOX LRCH4 LRFN4 LRRC17 LRRC31 LRRTM2 LTA LTBP4 LYPD1 LYPD6 LZTS1 MAF MAGI2 MAML3 MAP2K1 MAP3K1 MAP7 MAPK1 MAPK3 MAT1A MCF2L MCL1 MCM6 MDFI MDH1 MED12L MED6 MEF2C MET MGST1 MIOX MIPEP MITD1 MIXL1 MKNK2 MMP3 MMRN1 MNDA MPO MPZ MRO MS4A2 MSH2 MTHFD2L MTHFR MTNR1B MTSS1 MYBPH MYCT1 MYH8 MYL4 MYL6B MYLK MYO1A MYO1D MYO3A MYO5A MYOC MYOZ2 NALCN NAV1 NCF1 NCKAP1L NDST4 NEB NEFM NEK6 NETO1 NEUROG3 NF1 NFIA NFKB1 NGF NLRP10 NOG NOS3 NOTCH1 NPBWR1 NPPC NPY NR1H3 NR1I3 NR4A3 NRG2 NRG3 NTF3 NUFIP1 NUMBL NXPH4 OAS1 OAS3 OGDHL OLFM4 OPRL1 OR10A5 OR11L1 OR2A14 OR2K2 OR2T6 OR8S1 OTP OXT PARP10 PARP4 PARVB PAX1 PAX4 PCSK6 PDE3A PDE4DIP PDE9A PDGFD PDGFRA PDGFRB PELI2 PENK PF4V1 PFKFB2 PFKFB3 PHOX2B PI15 PICK1 PIF1 PIK3R3 PIP PIPOX PITPNM2 PKD1L1 PKLR PKP2 PKP3 PLA2G2D PLAU PLCE1 PLCZ1 PLEK2 PLEKHB2 PLGLB1 PLXNA2 PLXNC1 PNKD PNMA1 POFUT4 POGLUT2 POMC POU1F1 POU3F2 PPIB PPL PPP1R9A PPY PRDM10 PRKAA2 PRKCD PRKCQ PRKD2 PRKN PRM2 PRMT8 PRRX2 PSD PSPN PTPN18 PTPRC PTPRD PTPRF PVR PXDNL PXMP4 PYGB QNG1 RAB18 RAB8B RAET1E RAF1 RALBP1 RAMP2 RARS1 RASGEF1B RASGRP1 RASSF5 RBP5 RBP7 RCAN2 RCN3 REM2 RET RFPL2 RGS2 RHOF RHOH RIC3 RIMBP2 RIPK4 RNASE2 RNASE7 ROCK2 ROS1 RPL3 RPL7A RPS6KA2 RPS7 RPS9 RSPO2 RYR2 S100A11 S100P SARM1 SATB1 SCGB1A1 SCGN SCIN SCML4 SCN1A SCN1B SCN2A SCNN1A SCUBE3 SDK1 SEC14L3 SELL SEMA3B SEMA3C SERPINB1 SERPINI1 SERPINI2 SET SETD4 SFI1 SFRP2 SGCA SGIP1 SGO2 SH2D2A SH2D3C SHBG SHH SIGLEC10 SIM2 SLC10A1 SLC10A2 SLC12A6 SLC13A5 SLC15A2 SLC16A1 SLC16A7 SLC22A8 SLC26A3 SLC27A6 SLC28A1 SLC30A2 SLC32A1 SLC3A2 SLC4A10 SLC4A9 SLC5A11 SLC5A12 SLC5A4 SLC67A1 SLC6A13 SLC7A7 SLC7A9 SLC9A1 SLCO1B1 SLCO1C1 SLCO3A1 SLITRK3 SMAD2 SMOC1 SMPD1 SOAT2 SOCS3 SOD2 SORCS1 SOX18 SPTAN1 SPTB SSBP3 ST18 ST3GAL5 ST8SIA4 STAM STAP2 STARD6 STARD7 STAT3 STIM1 STK10 STMN2 SUGT1 SULT1E1 SUOX SYT7 SYT8 TAC1 TAPBP TBR1 TBX3 TBX5 TBXA2R TCAP TCF19 TCF7L1 TCF7L2 TCL1A TEC TECTA TFAP2D TFEB TGFB1 THBD TIAM1 TLN2 TLX3 TMED6 TMEM139 TMEM176A TMOD3 TMPRSS11E TNF TNFRSF10A TNFSF10 TNNI2 TNRC6A TOM1L2 TOX TPM2 TPPP3 TPRKB TRDN TRIM32 TRIM50 TRIM67 TRIM68 TRPC4 TRPM8 TRPV2 TRPV4 TSC2 TSGA10 TSHZ2 TTC31 TTR TUBA1A TUBA4B TXK TXNDC9 UBC UCK2 UCN3 UGT1A1 UGT2B4 UNC13D UPF2 UPP2 VEGFA VHL VILL VIM VSIG2 WASF3 WDR87 WFIKKN2 WNK4 WNT7A WNT7B WNT9B XBP1 XDH XPO1 XRCC3 YJU2 ZBED3 ZBTB12 ZDHHC12 ZFPM2 ZHX2 ZIC1 ZIC5 ZMAT5 ZNF32 ZNF365 ZNF436 ZNF462 ZNF512 ZNF593 ZNF598 ZYG11A
Column: MCO2-1-311-s003.xlsx-S_Table_S1A-Supplementary_Table_S1A_MFA_of_Gene_Expression_Copy_Number_to_Sorafenib_GI50
Caption: Table S1‐S7  Click here for additional data file

Genes (696): AASS ABCA6 ABCB1 ABCB6 ABCC2 ABCG2 ABL2 ACSM3 ACTG2 ACTMAP ADAMTS4 ADCYAP1R1 ADH1B ADH6 ADRA1D AGMAT AGR3 AHR AKT1 ALB ALCAM ALDH1L1 ALDH3A1 ALOX15B ALX1 AMBN AMPD3 ANGPTL2 ANKRD6 ANKZF1 AQP1 ARG2 ARHGAP20 ARHGEF2 ART3 ART4 ASPH ASPNAT ATCAY ATIC ATOH1 ATOH8 ATP1A4 ATP2B2 ATP2C2 ATP7B AVPR1A AXIN2 B2M B3GAT1 B3GNT5 BAALC BAD BAG2 BAMBI BARD1 BAX BBX BCL11B BCL2 BCL2L1 BCL2L14 BDNF BIRC5 BLNK BMP8A BMP8B BRAF C11orf68 C1QTNF4 C1QTNF7 C1orf21 C2 C4A C7orf33 CACNA1C CACNA2D4 CACNG2 CALCA CALCRL CAMK2A CAMK2B CAPN1 CASP3 CASP6 CASQ1 CATSPER2 CAV3 CBFA2T2 CBLN1 CBR4 CCDC91 CCK CCNB1 CCND1 CCNJL CD34 CD3G CD5 CD53 CD55 CD74 CD8B CDA CDC27 CDH1 CDK2 CDK4 CDK6 CDKN1B CDKN1C CDKN3 CEACAM3 CEACAM5 CEACAM6 CEACAM7 CETN3 CHAT CHDH CHMP4B CHN2 CHRNA9 CHST9 CLDN4 CLDN6 CLIC6 CLRN3 CLTCL1 CNGA1 CNNM1 CNTN1 CNTN2 COL13A1 COL2A1 COLQ CPB2 CPNE4 CPNE7 CRHR2 CRIM1 CRLF1 CRMP1 CSNK1E CTNNA2 CTNNB1 CTSZ CUL3 CXCL1 CXCL10 CXCL11 CXCL13 CXCL16 CXCL2 CXCL9 CYGB CYP19A1 CYP1A1 CYP1A2 CYP1B1 CYP21A2 CYP2A6 CYP2B6 CYP2C19 CYP2C9 CYP3A4 CYP3A43 CYP3A5 DAPP1 DAZAP1 DCT DHCR24 DISC1 DOK6 DPEP2 DQX1 DRAP1 DTNA EBF2 EDN2 EDN3 EFNB3 EFS EGF EGFR EGR3 EHD1 EHD3 EIF2AK2 ELOVL1 EMP1 ENPP6 EOMES EPB41L5 EPHA3 ERBB2 ERBB3 ERBB4 ERCC2 EREG ERG ERG28 ESPL1 ESR1 ESR2 EXOC6 EXT1 EYA1 F10 F2RL1 FAS FASLG FCN2 FERD3L FETUB FFAR2 FGF14 FGF18 FGF19 FGF2 FGF20 FGF21 FGF7 FGFR1 FGR FHL2 FILIP1 FLT4 FOXD1 FOXI1 FOXO3 FOXP2 FRMD6 FSCN1 FSIP2 FTL FYN FZD10 FZD4 GABRB2 GAD1 GADD45B GADD45G GALR1 GALR2 GAMT GATA4 GCA GCG GDF3 GFOD2 GFRA1 GHR GHRHR GHRL GNB5 GNRHR GOLGA4 GOLGB1 GPHB5 GPNMB GPR161 GPR176 GPR20 GPR27 GRIK1 GRIK2 GRIN3A GRM1 GRP GSX1 GTF3C5 GUCY2C GZMB H1-0 H1-5 HAAO HAND1 HBEGF HDAC9 HEYL HGF HGS HLA-DRA HMG20B HNF1B HNF4A HOXA11 HOXA7 HOXB1 HOXB3 HOXB4 HOXB9 HOXD9 HPX HRNR HSPA12B HSPA5 HTR1B HTR1E HTR6 ICA1 IFI27 IFNA16 IFNA21 IFNA6 IFNA7 IGF1R IGFBP1 IKZF3 IL2 IL21R IL23A IL5RA ILK INSL5 INSR IRAK3 IRF5 ITGA3 ITGB1 ITPKC JAZF1 KCND2 KCNH8 KCNJ15 KCNK4 KCNQ5 KCTD12 KDR KIFC3 KISS1 KISS1R KIT KLF2 KLHDC8A KLHL1 KLHL24 KLHL5 KLK3 KNG1 KNL1 KPNA3 KRAS KRR1 KRT2 KRT24 KRT33A KY LAD1 LBX1 LCN2 LCP2 LEF1 LGALS13 LGALS3 LHX6 LHX9 LMAN2L LMCD1 LMNB1 LMO3 LMOD3 LPIN1 LRRC17 LRRC3B LRRTM3 LSM3 LTBP3 LYPD6 MADCAM1 MANSC1 MAP3K1 MAPK1 MAPK3 MCUB MDK MDM2 MEIS1 MEOX2 MESP1 MET METTL2B MEX3D MGAM MMP12 MMP13 MMP2 MMP9 MMUT MPL MREG MRPL24 MS4A1 MSTN MT3 MTHFR MTNR1B MTOR MYB MYBPC3 MYBPH MYEF2 MYH11 MYH15 MYL4 MYO16 MYO3A MYOG NAGK NCAN NCAPG NCF2 NEK7 NEUROD2 NFIA NHLH2 NINJ2 NKTR NKX2-1 NLRP3 NOP53 NOTCH1 NOTCH4 NPC2 NPHS1 NPTX2 NPW NR0B2 NRG1 NRTN NSFL1C NTRK3 NXPH1 NXPH4 ORM1 OSBPL8 OTP OTX2 OVOL2 OXT OXTR P2RX3 P2RY6 PACSIN3 PAK1 PAK5 PANK3 PANX3 PAQR5 PAQR9 PCDH1 PCDH9 PCSK2 PDCD4 PDE6H PDE9A PDGFC PDGFD PDGFRB PDK4 PDLIM2 PENK PF4 PHF20 PHLDA3 PHOX2B PIK3CA PIK3CG PIPOX PKP3 PLAUR PLCZ1 PLEKHG2 PLG PLGLB1 PLK1 PMCH PNPLA2 PODXL POU1F1 PPARG PPARGC1A PPIA PPP2R5B PRKAR2B PRKCB PRKCD PRKD1 PRKN PROC PRRT3 PRRX1 PRSS33 PSD PSD3 PSPN PTEN PTGDR PTGER4 PTGIR PTGS2 PWP1 PYGM QNG1 QPCTL RAB3D RAD51 RAMP2 RAMP3 RAP1GAP RARB RASGRF1 RASGRP1 RASL12 RBBP6 REST RETSAT RFTN2 RHEBL1 RHOQ RIPK2 RNASE12 RNASE2 RNASE3 RORB RPL3 RPL41 RXFP4 RYR3 S100A10 S100B SAA1 SATB1 SCARA5 SCN8A SCNN1G SCUBE3 SELE SELP SEMA3A SEMA3G SEMA4G SERINC2 SERPINA10 SERPINB3 SEZ6L2 SFTPD SGIP1 SGMS2 SH2D1B SH3BP5 SH3RF2 SHC2 SHH SIN3B SIPA1 SLC12A1 SLC13A5 SLC16A1 SLC1A7 SLC22A11 SLC24A2 SLC24A3 SLC26A3 SLC2A9 SLC34A1 SLC38A1 SLC38A2 SLC38A3 SLC38A4 SLC38A6 SLC39A2 SLC5A1 SLC5A11 SLC67A1 SLC6A1 SLC6A11 SLC6A15 SLC6A19 SLC7A11 SLC7A9 SLC9A3 SLC9A5 SLITRK1 SLK SLPI SMAD3 SMAD9 SMN1 SNAI2 SNAP25 SNX1 SOCS3 SOSTDC1 SOX17 SOX5 SOX6 SP8 SPAG9 SPARC SPINT1 SPO11 SPRY2 SRC SRR SSTR2 STAC2 STARD7 STAT3 STC1 STEAP2 STK10 STX11 SUCNR1 SUPT16H SYT11 SYT5 TAC3 TACR2 TACSTD2 TAGAP TAS2R1 TAS2R9 TBC1D4 TBX3 TBXT TDRD10 TGFA TGFB3 TGM1 THBS2 THOC6 THPO THSD1 TIMP3 TKT TLE3 TM4SF5 TMCO1 TMEM131L TMEM176A TMEM40 TMEM59 TMOD1 TMOD2 TNFRSF9 TNFSF10 TNNI2 TOLLIP TOM1L2 TOP1 TP53 TPCN1 TRAF3 TRIB2 TRIM2 TRIM55 TRIM9 TRPM2 TRPV5 TSGA10 TSPAN13 TSSK6 TTC28 TTC31 TUBB2B TYMS UFM1 UGT1A1 UGT2B4 UGT2B7 USH1C USP2 USP8 VASH1 VEGFA VIM VSIR WBP2 WNT5A WNT7B YIF1A ZBTB12 ZBTB16 ZEB1 ZEB2 ZFYVE1 ZIC2 ZIC5 ZNF175 ZNF281 ZNF436 ZNF710 ZPBP2 ZSCAN1 ZSCAN18
Column: MCO2-1-311-s003.xlsx-S_Table_S1B-Supplementary_Table_S1B_MFA_of_Gene_Expression_Copy_Number_to_Gefitinib_GI50
Caption: Table S1‐S7  Click here for additional data file

Genes (1315): A2ML1 AARSD1 ABCA4 ABCB1 ABCC10 ABCG2 ABHD1 ABI3BP ABLIM3 ACMSD ACOT1 ACOT11 ACOT2 ACOT4 ACOT6 ACP1 ACP3 ACP4 ACSBG2 ACSL3 ACSL5 ACSL6 ACTB ACTG1 ACTN3 ACVR2B ACY3 ADAM11 ADAM12 ADAM22 ADAMTS14 ADAMTSL5 ADCK1 ADCY1 ADCY4 ADCY8 ADD2 ADH1B ADH6 ADNP ADORA1 ADRA2A ADRB2 AGBL2 AGR3 AGXT AIFM3 AIRE AKR1C4 AKR1D1 AKT1 AKT3 ALCAM ALDH1L1 ALDH3A1 ALDOC ALPG ALPI ALPP ALS2 AMBN AMBP AMHR2 AMTN AMY2A ANGPTL3 ANGPTL5 ANGPTL7 ANKRD13B ANKRD22 ANKRD29 ANKRD53 ANKRD6 ANKZF1 ANP32E AP1M2 APBB1 APBB2 API5 AQP1 ARHGAP11A ARHGAP30 ARHGAP8 ARHGDIB ARHGEF5 ARL6 ARMH4 ARPC1B ARPC2 ART5 ASTL ATF5 ATIC ATP2A3 ATP2B4 ATP5F1B ATP5MC3 ATP6V0A2 ATP6V0A4 ATP6V1B1 ATP8B1 ATPAF1 AUTS2 AXIN2 AXL B4GALNT1 B4GALT5 BABAM2 BATF BAZ2A BBC3 BBX BCAT1 BCHE BCL11B BCL2L1 BCL2L11 BDNF BECN1 BEST2 BEST3 BHMT BIK BIRC3 BIRC5 BLID BLMH BLVRB BMP2K BMP3 BOLA2 BRAF BRK1 BSND BTBD8 C10orf53 C1QA C1QB C1QL1 C1QTNF6 C4A C8A C9orf40 CA10 CA3 CA5A CA9 CACNA1C CACNA1D CACNA1E CACNA1H CACNA2D4 CACNB1 CACNB2 CACNG2 CACNG3 CACNG8 CADM2 CADPS2 CALB1 CALCB CALML3 CAMSAP1 CAP1 CAPN1 CAPN11 CARD9 CARTPT CASR CAV1 CBFA2T2 CBLN1 CBR3 CCDC121 CCDC60 CCDC77 CCK CCL14 CCL16 CCL17 CCL22 CCL7 CCM2 CCNB1 CCND1 CCND2 CCNJ CCR3 CCR7 CD163 CD19 CD2 CD248 CD40 CD5 CD6 CD80 CD93 CDC27 CDC42 CDC42EP3 CDCA7L CDH10 CDH4 CDH6 CDKN1B CDKN3 CDO1 CELSR1 CEP152 CEP250 CES1 CFHR5 CHCHD4 CHI3L1 CHMP4B CHN1 CHN2 CHRD CHRNA2 CHRNA6 CHRNB3 CHST1 CHST3 CIAO1 CIC CIDEC CKM CKMT2 CLCF1 CLCN1 CLDN19 CLEC14A CLEC6A CLIC6 CLRN1 CNGA1 CNGB3 CNN2 CNTD1 CNTFR CNTN1 CNTNAP3 COL13A1 COL14A1 COL17A1 COL25A1 COL4A3 COL9A2 COLEC12 COLQ COMMD8 COPS2 COQ6 CORO1A CORO6 COTL1 CPB2 CPE CPLX2 CPLX4 CPNE6 CREB5 CREG1 CRHR1 CROT CRYAB CRYBA1 CSF1 CSF2RB CSF3 CSF3R CST7 CTCFL CTDSPL2 CTNNA2 CTNNBIP1 CTNND2 CTRL CTSB CTSD CTTNBP2 CXADR CXCL1 CXCL2 CXCR4 CXXC4 CYB5R2 CYP19A1 CYP1A1 CYP1A2 CYP24A1 CYP2A6 CYP2A7 CYP2C19 CYP2C8 CYP2E1 CYP2J2 CYP3A4 CYP3A5 CYP4A22 CYP4F12 CYP4F8 CYP4X1 CYP51A1 DAB2 DBNDD2 DBX2 DCHS1 DDC DDX50 DEFA6 DEFB1 DGAT2 DGLUCY DHCR24 DHRS2 DIXDC1 DLX2 DLX3 DMRTB1 DNAH11 DNAH8 DNAI2 DNAJB8 DNAJC5G DNALI1 DNASE1L3 DNASE2B DNMT3B DNMT3L DOK5 DOK7 DPPA4 DQX1 DRC5 DRD3 DSEL DSG4 DTX1 DUSP2 DUSP6 DYNC1H1 DYNLL1 DYSF DZIP3 E2F1 E2F6 EBF2 EBNA1BP2 ECEL1 EDN3 EDNRA EFCAB5 EFNB3 EGF EGFR EGR1 EGR3 EGR4 EHD4 ELF3 ELMO1 ELN ELOVL3 EMILIN3 ENTPD8 EPHA1 EPHA3 EPHA4 EPSTI1 ERBB2 ERBB3 ERBB4 ERG ESD ESR1 ETV4 EXOC6 EXOSC9 EYA2 F13A1 F2RL1 F7 FABP4 FAIM FAIM2 FAM124A FASN FAT4 FBN1 FBP1 FBXO17 FBXO25 FBXO38 FCGR2A FCGR3A FCN3 FES FEV FEZF2 FGA FGB FGD3 FGF1 FGF19 FGF20 FGF23 FGF7 FGFR2 FGG FGL2 FGR FHL3 FIGNL1 FLNB FLOT2 FLRT3 FMNL1 FMO1 FNBP1 FNDC11 FOLH1 FOS FOSL1 FOSL2 FOXA3 FOXB1 FOXD2 FOXI1 FOXK1 FOXL1 FOXM1 FOXO3 FOXP2 FRMD3 FRMD5 FSTL1 FUBP1 FURIN FUS FUT2 FXYD1 FXYD4 FYN FZD10 FZD4 GAA GAB1 GABRA6 GABRB3 GAD2 GADD45B GALE GALNT17 GALNT2 GALNT8 GAS6 GAST GBX2 GDF2 GDF3 GDF5 GDF6 GDPD3 GEM GFPT2 GFRA1 GGT1 GJA1 GLDC GLI3 GLRB GMFG GNA12 GNG13 GNG3 GNG4 GNGT1 GNMT GNRH1 GOLM2 GOSR1 GPHB5 GPLD1 GPR150 GPR20 GPR37L1 GPR63 GPRC5B GPT GRB7 GRHL1 GRIK5 GRIN2D GRM8 GSTO2 GSTZ1 GTF2H2 GYPC GZMM H1-2 H1-3 H2AZ2 H2BC5 HAS1 HBG1 HBG2 HCLS1 HDAC9 HEBP2 HES6 HGFAC HIF1A HKDC1 HLA-DQA1 HLA-DRB1 HLA-DRB5 HLA-F HMGA2 HMGCS2 HMOX1 HNF1A HNF1B HNF4G HNMT HNRNPC HNRNPL HOOK1 HOXA10 HOXA11 HOXA4 HOXA9 HOXB3 HOXB4 HOXB9 HOXC10 HOXC9 HOXD3 HPSE2 HPX HS1BP3 HS3ST2 HS3ST4 HSD17B8 HSD3B1 HSD3B2 HSPA12B HSPA1A HSPA2 HSPA6 HSPA8 HTR1A HTR3B HTR3C HTR6 HTR7 HTRA1 HTRA2 HYAL1 ID1 ID3 IFIT1 IFIT3 IFIT5 IFNA1 IFNA6 IFNA7 IFT57 IGF1R IGF2BP2 IGF2BP3 IGFBP7 IGSF21 IGSF5 IKZF1 IL11 IL12A IL12RB1 IL17B IL17F IL17RC IL23A IL3 IL4 IL5RA IL6 IL6R IL7 INA INHA INHBA INMT INPP5F INSR IQCE IQCF1 IRF1 ISG20 ISL2 ITGA10 ITGA11 ITGA9 ITGAE ITGAL ITGAX ITGB5 ITGB6 ITGB7 ITGB8 ITGBL1 IVL JUN KATNAL1 KCNA5 KCNC1 KCNH7 KCNIP3 KCNJ2 KCNJ9 KCNK10 KCNK12 KCNK13 KCNK16 KCNK18 KCNK7 KIAA0319L KIF14 KIF20A KIF2B KLC1 KLF10 KLF12 KLF4 KLF5 KLF6 KLHDC8A KLHL3 KLHL5 KLK2 KLRC2 KNDC1 KNG1 KNL1 KPNA3 KRAS KRR1 KRT1 KRT12 KRT14 KRT15 KRT16 KRT17 KRT19 KRT24 KRT25 KRT26 KRT27 KRT28 KRT33A KRT5 KRT6A KRT6B KRT7 KRT72 KRT78 KRT82 KRT9 KRTAP17-1 KRTAP3-2 KRTAP4-2 KRTAP9-2 KSR1 KY LAD1 LAMC1 LAMC3 LANCL2 LAX1 LCE1D LCT LDHAL6B LEFTY2 LGALS3 LGALS3BP LGALS8 LGI1 LHB LHX8 LIF LILRA3 LIPC LMNB1 LMTK1 LNPK LOX LRFN4 LRIG3 LRPPRC LRRC17 LRRC20 LRRC49 LTA LTBP3 LTF LY86 LYZL1 MACROD1 MADCAM1 MAFB MAP2K1 MAP3K14 MAP3K9 MAP4K4 MAPK10 MAPK6 MAPK8 MAPRE3 MAPT MB MBNL1 MCL1 MCTP2 MDGA1 MED12L MET METTL2B MEX3D MGAM MICALL2 MITD1 MKNK2 MKRN2 MLLT11 MMP12 MMP14 MMP19 MMP2 MMP27 MMP9 MPO MPP3 MPZ MRO MST1R MSX2 MT3 MTA3 MTHFR MTOR MTRFR MTSS1 MUC16 MVK MX1 MXI1 MYADM MYB MYBPC2 MYBPC3 MYF6 MYH11 MYH7B MYL4 MYLK MYO18A MYO1A MYO1E MYO5B MYOZ1 NAALAD2 NAGS NANOS1 NAP1L1 NAT8 NCF1 NCF4 NCK1 NCKAP1L NDUFA7 NEB NECAB3 NECTIN3 NEFL NEK7 NEK8 NEUROD2 NEUROD6 NFASC NFE2 NFE2L3 NFKB1 NGF NHEJ1 NHERF4 NKX6-3 NLRC4 NLRP2 NME7 NMT2 NMU NMUR2 NNT NOX3 NPHS1 NPHS2 NPL NPM1 NPM2 NPVF NR0B2 NR1H3 NR4A1 NRG1 NRG3 NRG4 NSUN7 NT5C1A NTRK2 NTS NTSR1 NUDT15 NUDT18 NXF1 NXN NXPH1 OAS2 ODAD1 ODF4 OGA OGDH OGDHL OLFM4 OPRD1 OR10A5 OR2T6 OR4K1 OR51D1 OR52M1 OR5I1 OR8S1 OSBPL10 OSMR OSR1 OTOP3 OVOL1 OVOL2 OXT PADI4 PAEP PATJ PAX4 PAX7 PBLD PBX2 PCDH1 PCDH20 PCDHB5 PCK1 PCLO PCSK1 PCSK2 PCSK6 PDCD4 PDCD5 PDE1B PDE1C PDE4C PDGFRB PDGFRL PDIA5 PDLIM4 PGAM2 PGF PGR PHF21A PHLDB1 PHOX2B PHYH PHYHIP PICK1 PIK3C2B PIK3CA PIK3R6 PIP PITX2 PIWIL2 PKD1L1 PKIB PKNOX2 PKP3 PLA1A PLA2G1B PLA2G4A PLA2G4F PLCD3 PLCL2 PLEKHB1 PLEKHG2 PLG PLXNA2 PMAIP1 PNKD PNMA1 PNPLA3 PODXL PODXL2 POLD2 POLE4 POLR3H POMT1 PON1 PON3 POU2F2 POU3F1 POU3F2 PPFIBP1 PPIA PPL PPP1R12B PPP1R1B PPP1R3C PPP2CA PPP2R5C PPY PRDM13 PRDM16 PRELP PRF1 PRKCB PRKCD PRLHR PRMT1 PRMT8 PROC PRRX2 PRSS33 PRTN3 PSMA8 PSMC6 PSMD9 PSPN PTEN PTF1A PTGDR PTGER2 PTGES3 PTGIS PTGS2 PTMA PTPA PTPN18 PTPN21 PTPRZ1 PXMP4 PYGM PYY QPRT RAB8B RAD17 RAD9B RAF1 RAG2 RALYL RAMP2 RANBP17 RAP1GAP RAPGEF4 RASAL2 RASGRF1 RASGRP2 RASGRP4 RASSF8 RBBP6 RBM14 RBM19 RBM34 RBMS2 RBMS3 RBP5 RCN1 RELA RELL2 RERE RGS17 RHBG RHOB RHOF RHOH RHOV RIPPLY2 RNASE12 RNASE7 RND2 RNF133 RNF39 ROCK2 RORB ROS1 RPL19 RPL26L1 RPL27 RPL7A RPLP0 RPS6KA2 RPS6KB1 RPS7 RRAD RRAS2 RRM2 RTN4RL1 RTN4RL2 RUNX1T1 RYR1 S100A12 SACK1A SACK1C SACS SAMD11 SARM1 SATB1 SATB2 SBDS SCGB1D1 SCGB3A1 SCGN SCIN SCML4 SCN10A SCN2A SCN5A SDC2 SDK1 SEC14L2 SELPLG SEMA3B SEMA4G SEMG1 SERPINA10 SERPINA6 SERPINC1 SERPINE2 SERTAD1 SERTAD3 SEZ6 SFMBT2 SFRP4 SGCD SH2D1B SHANK1 SHC2 SHOC2 SIGLEC1 SIGLEC10 SIGLEC12 SIGLEC7 SINHCAF SLAIN1 SLC10A1 SLC11A1 SLC12A6 SLC13A2 SLC13A3 SLC15A3 SLC16A1 SLC16A13 SLC16A3 SLC1A1 SLC1A5 SLC1A7 SLC25A31 SLC26A7 SLC26A8 SLC27A6 SLC2A10 SLC2A2 SLC3A2 SLC44A2 SLC46A1 SLC46A3 SLC5A2 SLC5A8 SLC66A3 SLC67A1 SLC6A11 SLC6A12 SLC6A18 SLC6A20 SLC6A3 SLC6A4 SLC6A5 SLC6A6 SLC7A5 SLC9A3 SLC9A9 SLCO1B1 SLCO3A1 SLFN12 SLITRK3 SLITRK5 SMAD3 SMAD6 SMOC1 SMPD1 SMTNL2 SMYD3 SNAI1 SNAI2 SNAPC1 SNRPA1 SNRPE SNUPN SNX10 SNX4 SOAT2 SOCS3 SORBS1 SORCS3 SOSTDC1 SOX12 SOX7 SP100 SP4 SP8 SPIB SPINT2 SPMAP2 SPO11 SPOCK1 SPRY1 SPSB4 SPTB SPTLC2 SRARP SRC SSH2 SST SSTR1 STAB1 STAC3 STARD3 STARD7 STAT2 STAT3 STAT6 STATH STC1 STC2 STEAP2 STMN1 STX2 STXBP2 SUCLA2 SUCNR1 SUPT16H SYNPO2L SYT7 TAC3 TACSTD2 TAGLN3 TAS1R1 TBC1D16 TBCA TBXT TCF4 TDRD1 TDRD9 TEKT2 TFPI TFRC TGFB1 TGFB1I1 TGFBI TGFBR2 TGM1 TGM2 TGM3 TH THBS2 THPO THRB THSD1 THY1 TIE1 TIGD2 TIMP3 TKT TLCD3A TLCD5 TLE5 TLX1 TM2D1 TM4SF1 TMBIM1 TMED3 TMEM121B TMEM127 TMEM132A TMEM18 TMEM182 TMEM270 TMEM40 TMEM50B TMEM59 TMEM63A TMIE TMIGD1 TMOD1 TNC TNFAIP3 TNFRSF10A TNFSF14 TNFSF4 TNNI1 TNNI3 TNRC6A TNS1 TOM1L2 TOMM20 TOR1B TOR2A TOX TP53 TP53INP2 TPD52 TPD52L3 TPM2 TPTE2 TPX2 TREM2 TRIM62 TRIM68 TRIM8 TRIM9 TRPM2 TRPV3 TSGA10 TSHZ2 TSPAN2 TST TTC13 TTC7B TTLL4 TTN TUBAL3 TUBB1 TWIST1 TYMS TYW1 UBE2S UCP2 UFM1 UGT1A1 UNC119 UPK3A UPK3B USP42 USP50 USP53 UTP20 VIL1 VIM VIPR2 VPS37C VSIG2 VSX1 VTN WASF1 WASHC2C WBP4 WDR19 WFDC5 WHR1 WIPF3 WIPI1 WNK4 WNT10B WNT16 WNT6 WNT7A WNT8A WNT9B WWC1 XRCC5 YIPF1 YKT6 ZAP70 ZBTB46 ZBTB47 ZC3H13 ZDHHC12 ZDHHC17 ZFHX3 ZFP42 ZIC2 ZIC5 ZMAT5 ZMIZ2 ZMYND8 ZNF217 ZNF25 ZNF37A ZNF410 ZNF462 ZNF486 ZNF488 ZNF541 ZNF598 ZNF655 ZNF668 ZNF710 ZNF780A ZNF92 ZSWIM2 ZXDC
Column: MCO2-1-311-s003.xlsx-S_Table_S1C-Supplementary_Table_S1C_MFA_of_Gene_Expression_Copy_Number_to_Lapatinib_GI50
Caption: Table S1‐S7  Click here for additional data file

Genes (921): ABCA6 ABCB1 ABCG2 ABI3BP ABL2 ABLIM3 ABRA ACAA2 ACKR4 ACOT12 ACSL3 ACSM2B ACTL6B ACTN1 ACTN3 ACVRL1 ACY3 ADAM19 ADAM22 ADAMTSL4 ADCY1 ADCY5 ADCYAP1 ADH1B ADH4 ADHFE1 ADI1 ADIPOQ ADRB2 AHR AICDA AKAP11 AKAP12 ALCAM ALDH1A3 ALDH2 ALDH3A1 ALDH3A2 ALDH3B1 ALDH4A1 ALOX5AP ALS2CL AMOTL1 AMPH ANGPTL4 ANGPTL7 ANKS1B ANLN APLP1 APOA2 APOC3 APOF AQP3 AQP5 ARHGAP11A ARHGAP22 ARHGAP45 ARHGAP9 ARHGEF2 ARHGEF4 ARHGEF5 ARL16 ARTN ASPA ASPH ATG3 ATOH1 ATP8B2 ATRNL1 AVPI1 AXIN2 AXL AZI2 B3GNT5 B4GALNT1 BAG2 BARD1 BARHL1 BAX BCL11A BCL2 BCL2L11 BDNF BEST4 BIK BIN1 BIRC3 BIRC5 BMP10 BMP8B BMPR2 BNIP3L BOC BRCA1 BRK1 BSND BST1 BTG4 BUB1 C1orf116 C1orf21 C3 C7orf33 CA13 CABCOCO1 CABP2 CACNA1C CACNA1I CACNA1S CACNB2 CACNG4 CALB1 CALCA CAMTA1 CAPN1 CAPZA3 CARD6 CASP1 CASP3 CASP6 CAV1 CAV2 CAVIN1 CBX5 CBX6 CCDC24 CCDC40 CCDC42 CCDC80 CCK CCL19 CCL20 CCL7 CCNA1 CCND2 CCR2 CCRL2 CD14 CD180 CD2 CD200 CD200R1 CD209 CD33 CD36 CD38 CD5 CD79A CDC20 CDCP1 CDH1 CDH16 CDK2 CDK2AP2 CDK4 CDK5R1 CDK6 CDKN1B CDYL2 CEL CFD CFHR5 CFL2 CGB7 CHDH CHRM1 CHRNA9 CHRNB3 CHRNE CHST1 CIC CILP CIP2A CLASP2 CLDN6 CLMN CLSTN2 CMTM8 CNIH2 COL1A1 COL22A1 COL27A1 COL4A3 COL4A4 COMMD1 COPS2 COQ8B COX6A2 COX7C COXFA4L3 CP CPA4 CPLX2 CPNE5 CPNE6 CPNE7 CPT1C CPT2 CRB3 CREB1 CRMP1 CSF3R CSMD3 CST8 CSTL1 CUBN CUL3 CXCL12 CXCL8 CXXC5 CYB5D2 CYP17A1 CYP1A1 CYP1A2 CYP26B1 CYP2A7 CYP2C8 CYP3A4 CYP3A5 CYP3A7 CYP4B1 DAB2 DAG1 DALRD3 DAPP1 DBNDD2 DDAH1 DEGS2 DGAT2 DGKH DHCR24 DIXDC1 DKK1 DLK1 DMBT1 DNAH10 DNER DNM3 DPEP1 DPPA2 DPPA4 DRC5 DSG3 DSG4 DSP DTX3L DUSP4 DYRK3 DYSF E2F1 EBNA1BP2 ECHDC2 EDN2 EGF EGFR EIF1B ELK3 ELOVL1 ELOVL6 EMID1 ENO2 ENPP2 EPCIP EPHA1 EPS15 EPS15L1 ERBB2 ERBB3 EREG ERRFI1 ETV1 EVC2 EXOC6 EXT1 EYA1 F2 FAT2 FBN1 FBXO24 FBXO25 FBXO36 FBXO38 FBXO43 FCER1A FFAR2 FGF10 FGF12 FGF17 FGF18 FGF19 FGF20 FGF4 FGFBP1 FGFBP2 FGFR4 FHIT FHL3 FLNB FLRT2 FLRT3 FLT3 FOS FOSL1 FOXA3 FOXC2 FOXE1 FOXI2 FOXO1 FRMD4A FSHR FSIP2 FTCD FXYD4 FZD10 FZD4 FZD7 GABBR2 GADD45G GAMT GARIN3 GAS2 GAS7 GATA4 GC GCG GDAP1L1 GDF2 GDF9 GFPT1 GGN GHR GHRH GIPC1 GJA3 GJB2 GLB1 GLI1 GMFG GMPPA GNA15 GNAT1 GNAT3 GNG3 GNPNAT1 GNRH1 GPBAR1 GPNMB GPR137B GPR151 GPR152 GPR161 GPR27 GPX2 GRB14 GRHL2 GRIK2 GSTM1 GTF2F2 GTF2H2 GUCY1A1 GUCY1A2 GUCY2D H1-0 HADHB HAL HAVCR1 HDAC7 HDGF HEMK2 HES6 HESX1 HEXIM1 HGF HGS HIF3A HLA-DRB5 HMG20B HMGA1 HMOX1 HNRNPA1 HOOK1 HOXA2 HOXA3 HOXD4 HPCAL4 HPSE2 HRAS HRK HSD17B12 HSD17B2 HSP90AA1 HSPA8 HSPA9 HTR3A ICAM1 ICAM4 IFI16 IFNA14 IFNA17 IFNA6 IFNW1 IFT57 IGF1 IGF1R IGF2BP2 IGFBP1 IGFBP3 IGFBP4 IGFBP6 IGSF11 IKZF1 IL11 IL12A IL12RB2 IL17C IL17RB IL18 IL18R1 IL18RAP IL1A IL1B IL1RN IL2 IL22RA1 IL3 IL33R IL5 IL6 INHBC IRF6 IRF8 ISCA2 ISG20 ITGA2B ITGA3 ITGA5 ITGA6 ITGA7 ITGA9 ITGB3 ITIH1 ITPKC IVL JAK2 KALRN KCND2 KCND3 KCNH8 KCNJ1 KCNJ11 KCNJ15 KCNK18 KCNMA1 KCTD12 KDR KIF26B KIF2B KIRREL1 KIT KLF12 KLF15 KLF6 KLHL7 KLK4 KNCN KPNA3 KRAS KRT12 KRT16 KRT17 KRT2 KRT31 KRT36 KRT38 KRT4 KRT5 KRT6A KRT6B KRTAP9-2 KY LAMB3 LAMC2 LARGE2 LCK LCP2 LEF1 LEMD1 LGALS1 LHX2 LHX4 LIMA1 LINGO1 LMCD1 LMNB1 LMO4 LNX1 LPIN1 LRGUK LRIT3 LRRC20 LRRC3B LRRK1 LRRTM1 LSM3 LYAR LYVE1 LZTS1 MAEL MAF MAML3 MAN1C1 MAN2A2 MAP2K6 MAP3K1 MAPK1 MAPK8IP1 MAPK8IP2 MB MCCC2 MCOLN3 MCTP2 MCUB MDFI MDK MED12L MED22 MED29 MEIS1 MEOX2 MERTK MET METTL2B MGAM MKNK1 MMD MME MMP13 MMP3 MMRN1 MNS1 MPL MPZ MRGPRF MS4A1 MSTN MSX1 MT1E MT1G MT3 MTA3 MTNR1B MTOR MYB MYC MYEF2 MYF6 MYH15 MYH8 MYL4 MYOZ2 NANOG NAT8 NCAM2 NCAN NCKAP1L NDRG2 NEK10 NEK7 NEUROD1 NEUROD2 NEUROD4 NEUROD6 NFATC1 NFATC2 NFIA NFKB1 NFKB2 NFYC NHLH2 NID2 NIT2 NKX2-1 NLRC4 NLRP2 NOPCHAP1 NOX4 NPAS4 NPBWR1 NPPC NQO1 NR1H3 NR1I2 NR6A1 NRG3 NTRK1 NUAK1 NUCB2 OAS1 OBSL1 OGDH OLAH OLFM4 OLFML3 OLIG2 ONECUT2 OR10A5 OTUD1 PABPC3 PALM PAPPA PAQR5 PAQR9 PAX2 PBLD PCDH10 PCSK1 PCSK6 PCYOX1 PCYOX1L PDE3B PDE6D PDHA2 PDK4 PFKP PHACTR3 PHETA1 PHLDB1 PHYHIP PICK1 PIK3CA PIK3IP1 PIWIL1 PKHD1L1 PKP3 PLA2G4A PLAT PLAUR PLCD3 PLD5 PLEKHG2 PLG PLK3 PLXNA1 PMCH PODN POLQ PPM1K PPM1L PPP1R13L PPP1R14C PPP1R3C PRDM10 PRKAA2 PRKAR2B PRKCB PRM1 PROCR PROS1 PRSS33 PSD3 PSMB9 PTCH2 PTEN PTGDR PTGES3 PTK2 PTMA PTPRZ1 PURA PXMP4 PYCR1 PYDC1 QTRT2 RAB2B RAB3A RAB8B RABL2A RAC1 RAC2 RAD17 RAD51 RAF1 RAMP2 RAPH1 RASGRP1 RASGRP2 RCE1 RDH12 REEP6 RELB REM2 REST RET RGS16 RHBG RHOV RMND5A RNASE11 RNASE12 RNASE3 RNASE7 RND2 RNF152 RNF19B RNF39 ROBO3 ROBO4 ROCK2 ROS1 RPL13A RPS6 RPS6KA2 RPS9 RSL1D1 RTN4RL2 RUNDC3A RUVBL1 RXFP2 RYR3 S100A2 S100A8 SAMD11 SAMD7 SANBR SATB2 SBSN SCARA5 SCGB3A1 SCGB3A2 SCN2B SCN3B SDC3 SDCBP SELE SEMA5B SERPINB12 SERPINB2 SERPINB5 SERPINE1 SERPINI1 SERTAD2 SERTAD3 SFI1 SFRP1 SFRP5 SFTPA2 SFTPB SH2D3C SH3GL3 SH3RF2 SHANK1 SHC4 SIAE SIGLEC10 SIGLEC12 SIM1 SIM2 SIX4 SLC10A6 SLC12A1 SLC12A2 SLC12A5 SLC12A6 SLC16A3 SLC1A4 SLC1A7 SLC22A11 SLC22A12 SLC24A3 SLC26A2 SLC26A7 SLC27A2 SLC39A2 SLC3A2 SLC43A3 SLC4A8 SLC5A1 SLC6A3 SLC7A10 SLC7A7 SLC7A9 SLCO1B1 SLCO3A1 SLFN12 SLITRK3 SLITRK5 SMAD9 SMO SMPDL3A SMYD1 SNAI2 SNAP25 SNCAIP SNCB SNTA1 SOBP SOCS1 SOSTDC1 SOX2 SP6 SPARCL1 SPDEF SPEF2 SPINK5 SPRR1A SPRY2 SPTB SRC ST8SIA2 STAMBP STAP2 STARD5 STAT1 STAT3 STC1 STC2 STK10 STK11IP STK16 STXBP5L SULT1E1 SYNE2 SYT8 TACSTD2 TBXA2R TCF19 TCF7L1 TCF7L2 TEK TFCP2L1 TGFB3 TGM1 TGM5 THAP8 THBS1 THPO THSD1 TIGD2 TIGD7 TINAGL1 TJP1 TKT TLCD5 TLE3 TLL1 TLN2 TLR2 TM2D1 TMC5 TMCO1 TMEM117 TMEM125 TMEM131L TMEM154 TMEM156 TMEM183A TMEM59 TMEM86A TMIE TNFRSF10C TNFRSF19 TNNC2 TP53 TP73 TPD52L3 TPK1 TRAT1 TRH TRIM22 TRIM29 TRIM32 TRIM54 TROAP TSHB TSHZ2 TSPAN1 TSSK6 TTBK1 TTC28 TTC31 TTLL4 TUB TUBA4A TUBA4B TUSC2 TXNRD1 TYMS UGT1A1 UNG USH1C USP15 USP24 VCAM1 VDR VEGFA VIM VKORC1 VNN1 WASHC2C WDR54 WFDC3 WIPI1 WNT10B WT1 XBP1 YAP1 YIPF1 ZBP1 ZBTB16 ZEB1 ZFP36L2 ZFPM2 ZIC2 ZIC5 ZKSCAN2 ZNF148 ZNF214 ZNF32 ZNF366 ZNF521 ZNF780A
Column: MCO2-1-311-s003.xlsx-S_Table_S1D-Supplementary_Table_S1D_MFA_of_Gene_Expression_Copy_Number_to_Erlotinib_GI50
Caption: Table S1‐S7  Click here for additional data file

Paper: PMC8491218 (part 1 of 2)
